Source: Rummagene, which extracts columns of genes from supplementary tables. Genes are given as human symbols even where the study used another organism, and not in the table's order.

Genes (7): CYP1A2, CYP2C8, CYP2C9, CYP2D6, CYP2E1, CYP2J2, CYP3A4
Column: v1.xml-Table_1-Enzyme

Paper: PMC12358170
